Paper: PMC5924520
Gene lists read by software from the paper's tables and supplementary files (Rummagene). Names were converted to human gene symbols, whatever the organism studied; row order is not kept.

Column: genes-09-00178.nxml--Gene
Caption: several adult tissues including the intestine [14,15,16,17], stomach [18], breast [19] and liver [20] (**Table 1**)  The effects of Wnt ligands on gastrointestinal stem cell populations during homeostasis and cancerWNT1WNT2WNT2BWNT3AWNT4WNT5AWNT6WNT9AWNT9BWNT10BWNT11WNT16B
Genes (11): WNT2 WNT9A WNT11 WNT6 WNT10B WNT5A WNT1 WNT3A WNT9B WNT4 WNT2B
